Source: Rummagene, which extracts columns of genes from supplementary tables. Genes are given as human symbols even where the study used another organism, and not in the table's order.

Genes (13): ANGPT1, TGFB2, ITGA5, PLG, VASH1, SERPINE1, TGFB1, HGF, ITGAV, PTK2, ANGPT2, EGF, SRC
Column: OMCL2022-8301888.nxml--Gene
Caption: a univariate Cox analysis of the 24 mARGs with prognosis, identifying 13 prognostic mARGs (**Table 1**)  Univariate Cox regression analysis screened 13 prognostic-related mARGsHR (95% CI)ANGPT1ANGPT2PLGHGFTGFB1VASH1ITGAVSRCTGFB2PTK2ITGA5SERPINE1EGF

Genes (5): PLG, GAPDH, ITGA5, EGF, ITGAV
Column: 8301888.f6.docx-0-Gene
Caption: Supplementary Table 1: the primer sequences used in this study. Supplementary Table 2: list of 45 differentially expressed ARGs. Supplementary Table 3: results of correlation analysis of angiogenesis-related genes and m6A regulator genes. Supplementary Table 4: results of LASSO regression analysis  Click here for additional data file

Genes (7): PLG, THBS1, MMP9, ADGRB2, ANGPT2, ANGPT1, ADGRB3
Column: 8301888.f6.docx-1-FLT1

Genes (7): ACE, TGFB2, PDGFB, CCN1, IL1B, PTK2, CXCL12
Column: 8301888.f6.docx-1-VEGFB

Genes (7): VASH1, TGFB1, PECAM1, PDGFRB, ITGAV, DLL4, VEGFD
Column: 8301888.f6.docx-1-IL6

Genes (6): ITGA5, EGF, NOS2, SERPINE1, VASH2, PLAU
Column: 8301888.f6.docx-1-EFNB2

Genes (6): SPP1, SRC, PTGS2, ACVRL1, HGF, GDF2
Column: 8301888.f6.docx-1-TYMP

Genes (6): CD36, ECM1, EPHA2, ID1, MMP14, PGF
Column: 8301888.f6.docx-1-VWF

Genes (24): TGFB1, FLT1, SRC, IL1B, ANGPT1, EFNB2, EGF, PDGFB, ITGA5, SERPINE1, CD36, EPHA2, VASH1, CCN1, VEGFB, MMP14, TGFB2, PTK2, PLG, ANGPT2, ACE, ITGAV, HGF, PDGFRB
Column: 8301888.f6.docx-2-Angiogenesis

Genes (18): IGFBP3, RBM15, LRPPRC, ALKBH5, YTHDF3, YTHDC2, RBM15B, FTO, YTHDF1, RBMX, METTL16, YTHDF2, VIRMA, HNRNPC, WTAP, YTHDC1, METTL3, HNRNPA2B1
Column: 8301888.f6.docx-2-m6A_regulator

Paper: PMC9554665
